Gene lists read by software from the paper's tables and supplementary files (Rummagene). Names were converted to human gene symbols, whatever the organism studied; row order is not kept.

Genes (6): CD14, CD163, CD68, IL6, TIMD4, VSIG4
Column: v1.xml-Table_3-Endpoint

Paper: PMC13815520
